Source: Rummagene, which extracts columns of genes from supplementary tables. Genes are given as human symbols even where the study used another organism, and not in the table's order.

Genes (12): ATM, ATR, CDK1, CDK2, CHEK1, CHEK2, FLT4, MAPKAPK2, MTOR, PLK1, PRKDC, PRRT2
Column: v1.xml-Table_1-Targets

Paper: PMC5856582
